Gene lists read by software from the paper's tables and supplementary files (Rummagene). Names were converted to human gene symbols, whatever the organism studied; row order is not kept.

Genes (29): TTR APOE APOA1 HBB APOM APOA2 LTF APOD PLTP PLA2G7 ALB APOH HPX APOB CDSN LBP SERPINA1 LCN2 GGCT MYH3 APOC3 SCN2A TF APOA4 ANXA2 AFP SERPINA5 EIF6 LMAN2
Column: pnas.2216668120.sd01.xlsx-Well_1_Band_1_Proteins-Gene_Symbol; pnas.2216668120.sd01.xlsx-Well_1_Band_1_Peptides-Gene_Symbol
Caption: Dataset S01 (XLSX)  Click here for additional data file

Genes (53): GSN EEF1A2 SERPINA1 PSMA6 APOA1 SCN2A CDSN APOC3 H1-3 TF PRDX2 KRT16 LTF ANXA2 H2BC12 TPI1 ABCD3 ENO1 A2M HAL APOM GGCT APOD MPO ACTA2 CAPZA1 COL1A1 LCN2 ACTB TUBA1C APOB HSPB1 UBA52 TUBB2B ALDOA TTR MYH3 YWHAZ MYH11 ALB HBB PKM GRM1 MANF PKLR PRDX1 YWHAB HSPA5 APOE APOA2 PLA2G7 SAMD15 APOH
Column: pnas.2216668120.sd01.xlsx-Well_1_Band_2_Proteins-Gene_Symbol; pnas.2216668120.sd01.xlsx-Well_1_Band_2_Peptides-Gene_Symbol
Caption: Dataset S01 (XLSX)  Click here for additional data file

Genes (28): ANXA2 DZIP3 PLCG2 APOA1 TTR MYH3 ACTB HBB LTF HPX APOE SERPINA5 APOC3 SCN2A LMAN2 CSN3 TF LCN2 CDSN APOA2 SERPINA1 APOB ALB APOD APOH PLA2G7 FTL A2M
Column: pnas.2216668120.sd01.xlsx-Well_1_Band_3_Proteins-Gene_Symbol; pnas.2216668120.sd01.xlsx-Well_1_Band_3_Peptides-Gene_Symbol
Caption: Dataset S01 (XLSX)  Click here for additional data file

Genes (32): APOE CDSN APOD LTF PLTP APOB ZMYND11 KRT81 MYH3 LCN2 APOA2 TF EEF1A2 TTR APOH SCN2A LAP3 A2M ACTA2 ANKS6 ANXA2 PLCG2 APOC3 KRT34 SERPINA1 KRT6B ALB APOA1 H1-3 SERPINA5 ACTB PLA2G7
Column: pnas.2216668120.sd01.xlsx-Well_1_Band_4_Proteins-Gene_Symbol; pnas.2216668120.sd01.xlsx-Well_1_Band_4_Peptides-Gene_Symbol
Caption: Dataset S01 (XLSX)  Click here for additional data file

Genes (21): PWWP2B LMAN2 TTR APOA1 SERPINA1 EEF1A2 ACTA2 TF APOE PLA2G7 ITGA2 APOD ANXA2 APOC3 APOB ITGAM A2M ALB PLTP APOH APOA2
Column: pnas.2216668120.sd01.xlsx-Well_1_Band_5_Proteins-Gene_Symbol; pnas.2216668120.sd01.xlsx-Well_1_Band_5_Peptides-Gene_Symbol
Caption: Dataset S01 (XLSX)  Click here for additional data file

Genes (18): ALB APOA1 DZIP3 MYH3 TTR PLA2G7 A2M SERPINA1 APOB TSHZ1 APOC3 APOA2 APOD ORM1 ANXA2 APOE SCN2A CDSN
Column: pnas.2216668120.sd01.xlsx-Well_2_Band_6_Proteins-Gene_Symbol; pnas.2216668120.sd01.xlsx-Well_2_Band_6_Peptides-Gene_Symbol
Caption: Dataset S01 (XLSX)  Click here for additional data file

Genes (32): SLC12A1 PLA2G7 ACTA2 APOA2 RGN CD55 TF HBB ZMYND11 KRT4 ALB SPN A2M SCN2A APOC3 ACTB H2BC12 PLXNC1 APOB SERPINA1 FETUB ITGA2 COL10A1 USP7 APOE KRT16 APOA1 CD109 FGA ATRN UBA52 APOM
Column: pnas.2216668120.sd01.xlsx-Well_3_Band_7_Proteins-Gene_Symbol; pnas.2216668120.sd01.xlsx-Well_3_Band_7_Peptides-Gene_Symbol
Caption: Dataset S01 (XLSX)  Click here for additional data file

Paper: PMC10161120
